Source: Rummagene, which extracts columns of genes from supplementary tables. Genes are given as human symbols even where the study used another organism, and not in the table's order.

Genes (120): ABCC3, ACAT2, ACSL3, ADARB1, ADD3, ADRA2C, AKR1C1, ALDH1L2, ANKRD54, APCDD1, ASAH1, AVIL, BCAT1, BRI3, BTBD19, C1S, CCPG1, CDR2, CEBPD, CFD, CFH, CLK1, COL11A1, COL12A1, COL1A2, COL3A1, COL8A2, COMP, CST3, CTDSPL, CTSA, CTSD, CTSL, CYB5R5, CYBRD1, DAPK2, DDIT4, DEPP1, DNASE2, DSTN, DZIP1L, EBF1, EFEMP1, EPAS1, FADS1, FADS2, FAP, FBXW8, FDFT1, FDPS, FERMT3, FHIP2B, FLCN, FN1, GARRE1, GBE1, GDF15, GGT5, GPNMB, HEG1, HMGCS1, HSPG2, HYKK, IDI1, IGF2R, ITGB5, ITGBL1, LAMA2, LOC122539214, LPIN1, LRP1, LZTFL1, MAFG, MBP, ME1, MMP11, MOSPD2, MRC2, MSMO1, NIBAN1, NPC1, NPC2, NUCB2, NUPR1, PKN3, PLCE1, PLEKHF1, PLXND1, PODNL1, PRNP, PROS1, PTGDS, PTPRG, PTX3, PYCR1, RNFT1, RNPEPL1, RPL21, SC5D, SCD, SIKE1, SLC35F5, SLC7A11, SQLE, SQSTM1, STXBP5, TECTA, TMEM97, TRIB3, TWIST1, TXNRD1, UAP1L1, UBE2F, UNC5B, WARS1, WIPI1, WSB1, XBP1, ZNF528, ZNF652
Column: jci-134-163648-s102.xlsx-Down_with_PN-ENSEMBL

Genes (120): ABCC3, ACAT2, ACSL3, ADARB1, ADD3, ADRA2C, AKR1C1, ALDH1L2, ANKRD54, APCDD1, ASAH1, AVIL, BCAT1, BRI3, BTBD19, C1S, CCPG1, CDR2, CEBPD, CFD, CFH, CLK1, COL11A1, COL12A1, COL1A2, COL3A1, COL8A2, COMP, CST3, CTDSPL, CTSA, CTSD, CTSL, CYB5R5, CYBRD1, DAPK2, DDIT4, DEPP1, DNASE2, DSTN, DZIP1L, EBF1, EFEMP1, EPAS1, FADS1, FADS2, FAP, FBXW8, FDFT1, FDPS, FERMT3, FHIP2B, FLCN, FN1, GARRE1, GBE1, GDF15, GGT5, GPNMB, HEG1, HMGCS1, HSPG2, HYKK, IDI1, IGF2R, ITGB5, ITGBL1, LAMA2, LOC122539214, LPIN1, LRP1, LZTFL1, MAFG, MBP, ME1, MMP11, MOSPD2, MRC2, MSMO1, NIBAN1, NPC1, NPC2, NUCB2, NUPR1, PKN3, PLCE1, PLEKHF1, PLXND1, PODNL1, PRNP, PROS1, PTGDS, PTPRG, PTX3, PYCR1, RNFT1, RNPEPL1, RPL21, SC5D, SCD, SIKE1, SLC35F5, SLC7A11, SQLE, SQSTM1, STXBP5, TBCEL-TECTA, TMEM97, TRIB3, TWIST1, TXNRD1, UAP1L1, UBE2F, UNC5B, WARS1, WIPI1, WSB1, XBP1, ZNF528, ZNF652
Column: jci-134-163648-s102.xlsx-Down_with_PN-SYMBOL

Genes (1526): ABCC3, ABCC5, ABCD1, ABHD4, ABHD5, ABI1, ABI3BP, ABL2, ABLIM1, ABLIM3, ABR, ABTB2, ACAN, ACAT2, ACBD3, ACKR3, ACOT11, ACOT2, ACOX2, ACSL3, ACTA1, ACTA2, ACTC1, ACTN1, ACTR3, ACVR1, ACVR2A, ACVRL1, ADAM10, ADAM12, ADAM17, ADAMTS1, ADAMTS10, ADAMTS2, ADAMTS5, ADAMTSL5, ADARB1, ADAT2, ADCY2, ADD3, ADGRA1, ADGRA2, ADGRE5, ADGRG1, ADGRG6, ADORA1, ADPRHL1, ADRA1B, ADRA2A, ADRA2C, ADRB2, AFAP1L1, AGL, AGPAT2, AGT, AGTRAP, AHNAK2, AIFM2, AJUBA, AK1, AKAP6, AKAP9, AKR1A1, AKR1C1, ALDH1A1, ALDH1B1, ALDH1L2, ALDH3B1, ALKBH7, ALOX15B, ALPK2, ALPK3, AMDHD2, AMIGO2, AMOTL2, AMZ1, ANGPT1, ANGPTL7, ANK2, ANKRD1, ANKRD12, ANKRD2, ANKRD29, ANKRD44, ANTXR1, ANTXR2, ANXA1, ANXA11, ANXA4, AOPEP, AP1M2, AP5Z1, APC2, APCDD1, APOL2, APOL6, APP, ARF4, ARFGAP3, ARHGAP1, ARHGAP21, ARHGAP23, ARHGAP26, ARHGAP31, ARHGAP5, ARHGEF10L, ARHGEF17, ARHGEF6, ARID3A, ARID4A, ARL4C, ARL6IP5, ARMC9, ARMCX3, ARNT, ARPP21, ARRDC2, ARSI, ARX, ASAH1, ASB5, ATF5, ATG13, ATOSB, ATP10A, ATP1A1, ATP1B1, ATP6V0E1, ATP6V1A, ATP6V1B2, ATP6V1C1, ATP6V1G1, ATP8A2, ATP8B1, ATP8B2, ATP9A, ATXN1, AVIL, AVPI1, AZI2, AZIN2, B3GNT9, B4GALT1, BACH2, BAG2, BAZ2B, BBC3, BCAR1, BCAS1, BCAT1, BCAT2, BCL2L13, BCL2L2, BCL9L, BCOR, BDKRB1, BDKRB2, BEST1, BHLHE40, BHMT2, BLOC1S6, BLTP3A, BLVRB, BMP1, BMP4, BMPR1B, BMPR2, BRI3, BTBD19, BTBD6, BTN3A2, C14orf132, C15orf61, C19orf12, C1R, C1RL, C1S, C1orf122, C1orf198, C1orf21, C2, C2orf92, C6orf132, C8orf58, CABLES1, CACNA1H, CACNA1S, CACNA2D1, CACNB1, CACNG6, CALD1, CALHM2, CALHM5, CAMK1D, CAMK2A, CAMK2B, CAMKMT, CAND2, CAPZB, CARD6, CARMIL1, CARNS1, CARS1, CASKIN2, CASP4, CASP7, CASQ2, CASZ1, CAV2, CAV3, CAVIN3, CAVIN4, CCDC106, CCDC122, CCDC149, CCDC186, CCDC3, CCDC71L, CCDC80, CCDC9B, CCN4, CCPG1, CCSER2, CCT6B, CD109, CD55, CDC14B, CDC37L1, CDC42EP1, CDC42EP3, CDH13, CDK2AP1, CDKN2B, CDR2, CDV3, CDYL2, CEACAM19, CEBPB, CEBPD, CEMIP, CFD, CFH, CFL2, CGNL1, CHCHD10, CHD3, CHDH, CHI3L2, CHN1, CHRD, CHRNB1, CHST3, CITED2, CKAP4, CKB, CKM, CLCN4, CLEC2B, CLIC3, CLINT1, CLIP1, CLMP, CLTB, CMIP, CMKLR2, CMYA5, CNN2, CNOT6L, COBL, COBLL1, COL11A1, COL12A1, COL13A1, COL14A1, COL16A1, COL1A1, COL1A2, COL21A1, COL3A1, COL4A1, COL5A1, COL5A2, COL8A1, COL8A2, COMMD7, COMP, COMT, COPA, COPG1, COPZ2, COX6A2, COX7A1, COXFA4, CPEB1, CPEB2, CPEB3, CPNE7, CPPED1, CPQ, CREB3L1, CREBRF, CRIM1, CRIP2, CRISPLD2, CRPPA, CRYAB, CSDC2, CSF1, CSPG4, CSTB, CTDSPL, CTH, CTHRC1, CTIF, CTSA, CTSD, CTSH, CTSL, CUEDC1, CUL7, CUX1, CYB561, CYB5R3, CYBRD1, CYGB, CYLD, CYRIA, CYSTM1, CYTH3, DAB2, DACT1, DAD1, DAPK2, DAPK3, DCLK1, DCLK2, DCN, DCUN1D3, DDIT3, DDR1, DDX60L, DENND1B, DENND5B, DEPP1, DERL3, DHCR7, DHRS3, DIO2, DIP2B, DIP2C, DIPK2A, DIRAS1, DKK1, DLG2, DMD, DMKN, DNAH10, DNAJB4, DNAJB9, DNASE1L1, DNASE2, DOK1, DOK3, DOK5, DORIP1, DPP7, DSE, DSP, DST, DSTN, DSTYK, DTNA, DUSP1, DUSP10, DUSP13B, DUSP2, DUSP22, DUSP28, DUSP3, DUSP8, DYNC1I1, DYRK1A, DYRK2, DZIP1L, EBF1, ECH1, ECHDC2, EDN1, EEA1, EEF1A2, EEF1AKMT4, EFEMP1, EFEMP2, EFHD1, EFR3A, EGLN3, EHBP1L1, EHD2, EHD4, EIF2AK3, ELAVL2, ELF4, ELL2, ELMOD1, ELN, EMILIN1, EML2, EMP2, EN1, ENAH, ENO3, ENPP4, ENTPD7, ENTREP1, EPAS1, EPB41L3, EPDR1, EPRS1, EPS8, EPSTI1, ERBB3, ERG28, ESYT3, ETS1, ETS2, EVI2A, EVI2B, EXD3, EXPH5, EXTL1, EYA2, F13A1, F3, F8, FABP3, FADS1, FADS2, FAM117A, FAM174A, FAM177A1, FAM180A, FAM20B, FAM50A, FANK1, FAP, FAS, FAT4, FBLIM1, FBLN2, FBN1, FBXO30, FBXO32, FBXW4, FCGRT, FDFT1, FDPS, FERMT2, FERMT3, FGF2, FHIP1A, FHL3, FHOD3, FIBCD1, FIBIN, FIGN, FILIP1L, FJX1, FKBP8, FLCN, FLII, FLRT2, FMN1, FMNL1, FN1, FNDC1, FNDC3B, FNIP1, FNIP2, FOLR1, FOSL2, FOXO1, FOXO4, FOXP1, FRAS1, FRMD6, FRS2, FRY, FRZB, FST, FSTL1, FSTL3, FTL, FTSJ1, FUOM, GAB2, GABARAP, GADD45B, GALC, GALNT15, GALNT5, GARIN1A, GARRE1, GAS1, GASK1B, GBE1, GBP1, GBP2, GCLM, GDF15, GDF6, GDNF, GFPT1, GFRA1, GFUS, GJD4, GLIPR1, GLIS2, GLS, GMPR, GNAS, GOLGA2, GOLGA3, GOLGA4, GPC4, GPC6, GPNMB, GPR176, GPRC5A, GPRC5B, GPRC5C, GRAMD2B, GRB10, GREM1, GRK4, GRN, GSAP, GSE1, GTF3C6, GXYLT2, GYS1, H2BC15, HACD1, HAS1, HAS2, HCN2, HDAC5, HDAC9, HECA, HEG1, HERPUD1, HERPUD2, HEXA, HIPK2, HIPK3, HIVEP1, HIVEP2, HIVEP3, HKDC1, HLX, HMGCR, HMGCS1, HMOX1, HNMT, HOMER3, HOXA10, HOXA11, HOXB2, HOXB5, HOXB6, HOXB7, HOXC11, HOXC6, HOXC8, HOXC9, HPS1, HRC, HRK, HS1BP3, HSD11B1L, HSD3B7, HSPB1, HSPB2, HSPB3, HSPB7, HSPB8, HSPG2, HYI, ICAM1, ICAM3, IDI1, IER5L, IFI16, IFI6, IFIT3, IFIT5, IGDCC4, IGF2R, IGFBP3, IGFBP4, IGFBP6, IGFBP7, IGFN1, IKBKE, IL13RA1, IL1R1, IL20RA, IL21R, IL32, IL4R, ILDR2, INHBA, INHBB, INHBE, INO80C, INPP4B, INPP5K, INSIG1, INSIG2, INTS6, IQANK1, IRAK1, IRAK3, IRF2BP2, IRS1, IRX3, ISCU, ISG15, ISLR, ITGA1, ITGA11, ITGA4, ITGA6, ITGAV, ITGB1BP2, ITGB2, ITGB5, ITGBL1, ITPK1, ITPR3, JAG2, JAZF1, JDP2, JHY, JMJD4, JPH1, JPH2, JUN, JUND, KANK1, KANK4, KAZALD1, KAZN, KBTBD11, KCNB1, KCNC4, KCND3, KCNE4, KCNJ15, KCNJ2, KCNJ6, KCNK6, KCTD11, KCTD12, KCTD20, KCTD7, KDELR2, KDELR3, KDM6B, KIAA1217, KIAA1549, KIAA1671, KIF13A, KIF16B, KIF1A, KIFC3, KIRREL1, KLC1, KLF13, KLF2, KLF3, KLF4, KLF5, KLF6, KLF7, KLF9, KLHL21, KLHL30, KLHL31, KLHL5, KPRP, KREMEN2, KRT80, L3HYPDH, L3MBTL3, LACC1, LACTB, LAMA1, LAMA2, LAMB2, LAMB3, LAMC1, LAMC2, LAMTOR3, LANCL2, LARP6, LATS2, LAYN, LCNL1, LDB3, LDLR, LDLRAD4, LEPR, LEPROT, LGALS3, LGALSL, LGR4, LHFPL2, LIMCH1, LIMK2, LIMS1, LIMS2, LIPA, LITAF, LMCD1, LMO3, LMO7, LMOD3, LONRF1, LOX, LPAR1, LPAR4, LPAR6, LRFN4, LRP1, LRP10, LRP12, LRP8, LRRC2, LRRC39, LRRC4, LRRC8B, LRRC8D, LRRFIP2, LRRN4CL, LSM1, LSS, LTAP1, LTBP2, LTBR, LUM, LURAP1L, LY96, LYSMD3, LYST, LZTS1, LZTS2, MAB21L3, MACROD1, MAF, MAFA, MAFF, MAFG, MAFK, MAGED2, MAGI1, MAMDC2, MAMSTR, MAP1A, MAP3K20, MAP3K7CL, MAP3K8, MAP4, MAPK6, MAPRE3, MARCHF1, MARCHF4, MARVELD1, MATN3, MBNL2, MBP, MCAM, MCC, MCF2L, MDFIC, ME1, ME3, MEF2A, MEF2C, MEF2D, MEGF6, MEIS3, METRNL, MEX3B, MFAP5, MFGE8, MFSD1, MFSD2A, MGAT1, MGAT4B, MGLL, MGST2, MICALL1, MLKL, MMAB, MMP11, MMP14, MMP15, MMP19, MMP2, MMP7, MNT, MOCOS, MORC2, MOSPD1, MOSPD2, MPC2, MPP3, MPRIP, MRAS, MRC2, MRGPRF, MRLN, MROH7, MSC, MSMO1, MSTN, MSX2, MTHFR, MTURN, MVD, MVK, MXRA5, MXRA8, MYADM, MYBPC2, MYBPH, MYCL, MYF5, MYF6, MYH1, MYH13, MYH3, MYH7B, MYL1, MYL11, MYL12A, MYL4, MYL9, MYMK, MYO1C, MYO1E, MYOCD, MYOF, MYOG, MYOM1, MYOM3, MYOZ1, MYPN, NACC2, NAGLU, NALCN, NANOS3, NAP1L1, NAT14, NAV3, NCAM1, NCK1, NCKAP1, NCR3LG1, NCS1, NDEL1, NDP, NDST1, NEB, NECAB3, NECTIN4, NEDD4, NEDD9, NEIL1, NES, NEXN, NFASC, NFAT5, NFATC1, NFATC4, NFIX, NGEF, NHSL3, NIBAN1, NID2, NINJ2, NIPAL2, NLRC5, NLRX1, NMI, NMRK2, NNT, NOG, NOL4L, NPAS2, NPAS3, NPC1, NPC2, NPNT, NPR2, NQO1, NR4A1, NRCAM, NRG1, NRP2, NRXN2, NRXN3, NSDHL, NTM, NTN4, NTNG2, NTRK3, NUAK1, NUCB2, NUPR1, OAF, OBSCN, OBSL1, OGFRL1, OLFML2A, OLFML3, OPTN, ORAI3, OSBPL2, OSGIN1, OSGIN2, OST4, OSTC, OSTM1, OTUD1, P2RX5, P3H4, P4HA1, P4HA3, P4HB, P4HTM, PACS2, PACSIN1, PALLD, PALM, PALM2AKAP2, PALMD, PALS2, PANK3, PAPPA, PAPPA2, PAPSS2, PAQR7, PARD3B, PARP12, PARP3, PARP9, PARVA, PAWR, PAX8, PBLD, PBXIP1, PCDH9, PCDHB14, PCDHGA6, PCED1B, PCSK9, PCYT2, PDCD4, PDE2A, PDE4A, PDE4DIP, PDGFA, PDGFB, PDK2, PDLIM1, PDLIM2, PDLIM5, PDPN, PDZRN3, PEA15, PF4, PGGHG, PGM5, PHACTR2, PHETA2, PHF11, PHF23, PHKB, PHLDA2, PHLDB1, PHLDB2, PHTF1, PIEZO1, PIEZO2, PIK3C2B, PIR, PITPNM3, PITX2, PITX3, PJA2, PKIG, PKN3, PLA2R1, PLAC9, PLCE1, PLD6, PLEKHA2, PLEKHF1, PLEKHG5, PLEKHM2, PLEKHM3, PLEKHO1, PLK2, PLPP3, PLXDC2, PLXND1, PMEPA1, PMM2, PMP22, PNMA6A, PODN, PODNL1, PODXL, PON2, POPDC3, PORCN, POSTN, POU3F2, PPARA, PPIC, PPM1K, PPP1R13L, PPP1R15A, PPP1R3B, PPP1R3C, PPP2R2C, PRDX5, PRELP, PREPL, PRICKLE1, PRICKLE2, PRKAB2, PRKAG2, PRKAR1B, PRKG1, PROS1, PRR33, PRRX2, PRSS23, PRXL2C, PSAP, PSMA3, PTGDS, PTGES, PTGES3L, PTGFRN, PTH1R, PTK2B, PTP4A3, PTPN21, PTPRB, PTPRF, PTPRG, PTPRM, PTPRR, PTX3, PWWP2B, PXDC1, PYCR1, PYGO1, QKI, RAB11FIP2, RAB11FIP5, RAB15, RAB18, RAB29, RAB2A, RAB31, RAB3IL1, RAB6A, RAB7A, RABGEF1, RAD23B, RAET1E, RALA, RAMP1, RAPH1, RAPSN, RARG, RASAL2, RASD2, RASSF2, RBM24, RBM3, RBMS1, RBMS3, RCAN1, RCOR3, RECK, REEP1, REEP5, REPIN1, RETREG1, REV3L, RFTN2, RGCC, RGS3, RHOA, RHOB, RHOBTB1, RHOQ, RIMOC1, RIN2, RIOK3, RIPOR1, RIPOR2, RND3, RNF11, RNF115, RNF146, RNF217, RNH1, RNPEPL1, RORA, RRAGC, RRAGD, RREB1, RSPH4A, RTN4, RTN4R, RUFY3, RUNX1, RUNX1T1, RUSC2, RYR3, S100A11, SAA1, SACK1G, SACK1H, SAMD4A, SAMD9, SAMD9L, SARS1, SASH1, SAT1, SATB1, SBDS, SC5D, SCAF11, SCARB2, SCD, SCG2, SCMH1, SCN1B, SCP2, SCRN2, SEC13, SEC14L1, SEC23B, SEC24D, SEC31A, SEL1L3, SEMA3B, SEMA3C, SEPTIN4, SERINC1, SERINC5, SERPINB6, SERPINH1, SERTAD2, SETD1B, SETD7, SFRP4, SFXN3, SGCA, SGCD, SGMS2, SGTB, SH2D4A, SH3BGRL, SH3BP2, SH3D19, SH3KBP1, SH3PXD2A, SHANK2, SHF, SHISA2, SHISA4, SHISA9, SHISAL1, SHROOM3, SIM1, SIPA1L1, SIRPA, SKIL, SLC11A2, SLC12A8, SLC16A5, SLC16A7, SLC17A5, SLC17A9, SLC19A2, SLC1A4, SLC1A5, SLC20A2, SLC22A15, SLC22A23, SLC25A23, SLC25A45, SLC26A11, SLC2A12, SLC2A3, SLC2A5, SLC33A2, SLC35C1, SLC35F5, SLC38A1, SLC38A5, SLC38A7, SLC39A13, SLC39A14, SLC39A4, SLC3A2, SLC46A3, SLC4A4, SLC67A1, SLC6A6, SLC6A9, SLC7A1, SLC7A11, SLC7A5, SLC7A6, SLC7A8, SLFN5, SLITRK4, SLX9, SMAD2, SMAD6, SMAD7, SMAD9, SMARCA2, SMCO4, SMIM43, SMIM5, SMPX, SMYD1, SNTA1, SNTB1, SNX17, SNX18, SNX21, SNX9, SOHLH2, SORBS2, SORCS2, SORT1, SOX4, SP100, SP110, SPACA6, SPARC, SPART, SPATA20, SPATA9, SPECC1, SPHK1, SPON2, SPPL2A, SPRYD7, SPTBN5, SQLE, SQOR, SQSTM1, SRC, SREBF1, SREBF2, SRGAP1, SRL, SRPK3, SRSF8, SSC5D, SSPN, ST6GALNAC5, ST8SIA2, STAM, STARD4, STAT1, STAT2, STAT6, STC2, STEAP3, STEAP4, STING1, STK10, STK38, STK38L, STON1, STRA6, STRN3, STX2, STX3, STXBP5, STYXL2, SULF1, SULT1A1, SVEP1, SVIL, SWAP70, SYNC, SYNE1, SYNGR1, SYNGR2, SYNPO2, SYNPO2L, SYPL2, SYT1, SYT6, TAF13, TAFA5, TAGLN, TAMALIN, TBC1D12, TBC1D2, TBKBP1, TBX15, TCEA3, TCEAL1, TCEAL3, TCEAL4, TCEAL9, TCF4, TCTA, TDRD7, TDRD9, TEAD3, TENT5A, TGFB3, TGFBI, TGFBR1, TGFBRAP1, TGM2, THBS1, THBS2, THRB, THUMPD2, TIAM2, TICAM1, TIMP2, TINAGL1, TLE5, TLK1, TLR4, TMBIM1, TMC6, TMC7, TMCO4, TMED5, TMEM109, TMEM117, TMEM119, TMEM141, TMEM150A, TMEM165, TMEM167A, TMEM169, TMEM178A, TMEM192, TMEM219, TMEM233, TMEM263, TMEM45A, TMEM64, TMEM87B, TMOD1, TNFAIP2, TNFAIP3, TNFRSF14, TNFRSF25, TNFSF9, TNK2, TNNC1, TNNC2, TNNI1, TNNI2, TNNT1, TNNT3, TNRC6B, TNS1, TNS3, TOB1, TOB2, TOM1, TOM1L2, TOX, TP53BP1, TP53I11, TP53INP2, TPD52L1, TPM1, TPRG1, TPST2, TRAF3IP2, TRAK1, TRAK2, TRAM1, TRANK1, TRIB3, TRIM38, TRIM54, TRIM72, TRIP6, TRPV2, TSC22D2, TSKU, TSPAN10, TSPAN11, TSPAN18, TSPAN2, TSPAN4, TSPO, TTC28, TTC9, TTLL7, TTN, TTYH2, TUBA1A, TUBA8, TUBB6, TULP4, TWIST1, TXLNB, TXNDC11, TXNRD1, TXNRD2, TYRO3, UAP1L1, UBASH3B, UBC, UBE2E1, UBE2E2, UBE2J1, UBE2Q2, UBL3, UBL4A, UCK2, UGP2, ULK4, UNC45B, UNC93B1, UPP1, UPRT, USE1, USF3, USP18, USP25, UTRN, VAC14, VASH2, VCAN, VDR, VEGFB, VGLL2, VGLL3, VGLL4, VLDLR, VMA22, VSIR, VSTM2L, VSTM4, WARS1, WASHC2A, WDR5, WDR81, WIPI1, WNT5A, WNT5B, WSB1, WSB2, WWC1, XBP1, XIAP, XIRP1, XIRP2, XPOT, XRCC4, YIF1A, YIPF5, YME1L1, YPEL2, YPEL3, ZBED1, ZBTB1, ZBTB24, ZBTB4, ZBTB47, ZBTB7A, ZBTB7B, ZC3H12C, ZCCHC8, ZDHHC2, ZEB2, ZFAND5, ZFHX3, ZFP36L1, ZHX2, ZHX3, ZMYND11, ZNF106, ZNF219, ZNF281, ZNF395, ZNF469, ZNF525, ZNF536, ZNF558, ZNF578, ZNF579, ZNF618, ZNF639, ZNF652, ZNF704, ZNF827, ZNFX1, ZNRF1, ZPR1
Column: jci-134-163648-s102.xlsx-Down_with_NAMPN-ENSEMBL

Genes (1521): ABCC3, ABCC5, ABCD1, ABHD4, ABHD5, ABI1, ABI3BP, ABL2, ABLIM1, ABLIM3, ABR, ABTB2, ACAN, ACAT2, ACBD3, ACKR3, ACOT11, ACOT2, ACOX2, ACSL3, ACTA1, ACTA2, ACTC1, ACTN1, ACTR3, ACVR1, ACVR2A, ACVRL1, ADAM10, ADAM12, ADAM17, ADAMTS1, ADAMTS10, ADAMTS2, ADAMTS5, ADAMTSL5, ADARB1, ADAT2, ADCY2, ADD3, ADGRA1, ADGRA2, ADGRE5, ADGRG1, ADGRG6, ADORA1, ADPRHL1, ADRA1B, ADRA2A, ADRA2C, ADRB2, AFAP1L1, AGL, AGPAT2, AGT, AGTRAP, AHNAK2, AIFM2, AJUBA, AK1, AKAP6, AKAP9, AKR1A1, AKR1C1, ALDH1A1, ALDH1B1, ALDH1L2, ALDH3B1, ALKBH7, ALOX15B, ALPK2, ALPK3, AMDHD2, AMIGO2, AMOTL2, AMZ1, ANGPT1, ANGPTL7, ANK2, ANKRD1, ANKRD12, ANKRD2, ANKRD29, ANKRD44, ANTXR1, ANTXR2, ANXA1, ANXA11, ANXA4, AOPEP, AP1M2, AP5Z1, APC2, APCDD1, APOL2, APOL6, APP, ARF4, ARFGAP3, ARHGAP1, ARHGAP21, ARHGAP23, ARHGAP26, ARHGAP31, ARHGAP5, ARHGEF10L, ARHGEF17, ARHGEF6, ARID3A, ARID4A, ARL4C, ARL6IP5, ARMC9, ARMCX3, ARNT, ARPP21, ARRDC2, ARSI, ARX, ASAH1, ASB5, ATF5, ATG13, ATOSB, ATP10A, ATP1A1, ATP1B1, ATP6V0E1, ATP6V1A, ATP6V1B2, ATP6V1C1, ATP6V1G1, ATP8A2, ATP8B1, ATP8B2, ATP9A, ATXN1, AVIL, AVPI1, AZI2, AZIN2, B3GNT9, B4GALT1, BACH2, BAG2, BAZ2B, BBC3, BCAR1, BCAS1, BCAT1, BCAT2, BCL2L13, BCL2L2, BCL9L, BCOR, BDKRB1, BDKRB2, BEST1, BHLHE40, BHMT2, BLOC1S6, BLTP3A, BLVRB, BMP1, BMP4, BMPR1B, BMPR2, BRI3, BTBD19, BTBD6, BTN3A2, C14orf132, C15orf61, C19orf12, C1R, C1RL, C1S, C1orf122, C1orf198, C1orf21, C2, C2orf92, C6orf132, C8orf58, CABLES1, CACNA1H, CACNA1S, CACNA2D1, CACNB1, CACNG6, CALD1, CALHM2, CALHM5, CAMK1D, CAMK2A, CAMK2B, CAMKMT, CAND2, CAPZB, CARD6, CARMIL1, CARNS1, CARS1, CASKIN2, CASP4, CASP7, CASQ2, CASZ1, CAV2, CAV3, CAVIN3, CAVIN4, CCDC106, CCDC122, CCDC149, CCDC186, CCDC3, CCDC71L, CCDC80, CCDC9B, CCN4, CCPG1, CCSER2, CCT6B, CD109, CD55, CDC14B, CDC37L1, CDC42EP1, CDC42EP3, CDH13, CDK2AP1, CDKN2B, CDR2, CDV3, CDYL2, CEACAM19, CEBPB, CEBPD, CEMIP, CFD, CFH, CFL2, CGNL1, CHCHD10, CHD3, CHDH, CHI3L2, CHN1, CHRD, CHRNB1, CHST3, CITED2, CKAP4, CKB, CKM, CLCN4, CLEC2B, CLIC3, CLINT1, CLIP1, CLMP, CLTB, CMIP, CMKLR2, CMYA5, CNN2, CNOT6L, COBL, COBLL1, COL11A1, COL12A1, COL13A1, COL14A1, COL16A1, COL1A1, COL1A2, COL21A1, COL3A1, COL4A1, COL5A1, COL5A2, COL8A1, COL8A2, COMMD7, COMP, COMT, COPA, COPG1, COPZ2, COX6A2, COX7A1, COXFA4, CPEB1, CPEB2, CPEB3, CPNE7, CPPED1, CPQ, CREB3L1, CREBRF, CRIM1, CRIP2, CRISPLD2, CRPPA, CRYAB, CSDC2, CSF1, CSPG4, CSTB, CTDSPL, CTH, CTHRC1, CTIF, CTSA, CTSD, CTSH, CTSL, CUEDC1, CUL7, CUX1, CYB561, CYB5R3, CYBRD1, CYGB, CYLD, CYRIA, CYSTM1, CYTH3, DAB2, DACT1, DAD1, DAPK2, DAPK3, DCLK1, DCLK2, DCN, DCUN1D3, DDIT3, DDR1, DDX60L, DENND1B, DENND5B, DEPP1, DERL3, DHCR7, DHRS3, DIO2, DIP2B, DIP2C, DIPK2A, DIRAS1, DKK1, DLG2, DMD, DMKN, DNAH10, DNAJB4, DNAJB9, DNASE1L1, DNASE2, DOK1, DOK3, DOK5, DORIP1, DPP7, DSE, DSP, DST, DSTN, DSTYK, DTNA, DUSP1, DUSP10, DUSP2, DUSP22, DUSP28, DUSP3, DUSP8, DYNC1I1, DYRK1A, DYRK2, DZIP1L, EBF1, ECH1, ECHDC2, EDN1, EEA1, EEF1A2, EEF1AKMT4, EFEMP1, EFEMP2, EFHD1, EFR3A, EGLN3, EHBP1L1, EHD2, EHD4, EIF2AK3, ELAVL2, ELF4, ELL2, ELMOD1, ELN, EMILIN1, EML2, EMP2, EN1, ENAH, ENO3, ENPP4, ENTPD7, ENTREP1, EPAS1, EPB41L3, EPDR1, EPRS1, EPS8, EPSTI1, ERBB3, ERG28, ESYT3, ETS1, ETS2, EVI2A, EVI2B, EXD3, EXPH5, EXTL1, EYA2, F13A1, F3, F8, FABP3, FADS1, FADS2, FAM117A, FAM174A, FAM180A, FAM20B, FAM50A, FANK1, FAP, FAS, FAT4, FBLIM1, FBLN2, FBN1, FBXO30, FBXO32, FBXW4, FCGRT, FDFT1, FDPS, FERMT2, FERMT3, FGF2, FHIP1A, FHL3, FHOD3, FIBCD1, FIBIN, FIGN, FILIP1L, FJX1, FKBP8, FLCN, FLII, FLRT2, FMN1, FMNL1, FN1, FNDC1, FNDC3B, FNIP1, FNIP2, FOLR1, FOSL2, FOXO1, FOXO4, FOXP1, FRAS1, FRMD6, FRS2, FRY, FRZB, FST, FSTL1, FSTL3, FTL, FTSJ1, FUOM, GAB2, GABARAP, GADD45B, GALC, GALNT15, GALNT5, GARIN1A, GARRE1, GAS1, GASK1B, GBE1, GBP1, GBP2, GCLM, GDF15, GDF6, GDNF, GFPT1, GFRA1, GFUS, GJD4, GLIPR1, GLIS2, GLS, GMPR, GNAS, GOLGA2, GOLGA3, GOLGA4, GPC4, GPC6, GPNMB, GPR176, GPRC5A, GPRC5B, GPRC5C, GRAMD2B, GRB10, GREM1, GRK4, GRN, GSAP, GSE1, GTF3C6, GXYLT2, GYS1, H2BC15, HACD1, HAS1, HAS2, HCN2, HDAC5, HDAC9, HECA, HEG1, HERPUD1, HERPUD2, HEXA, HIPK2, HIPK3, HIVEP1, HIVEP2, HIVEP3, HKDC1, HLX, HMGCR, HMGCS1, HMOX1, HNMT, HOMER3, HOXA10, HOXA11, HOXB2, HOXB5, HOXB6, HOXB7, HOXC11, HOXC6, HOXC8, HOXC9, HPS1, HRC, HRK, HS1BP3, HSD11B1L, HSD3B7, HSPB1, HSPB2, HSPB3, HSPB7, HSPB8, HSPG2, HYI, ICAM1, ICAM3, IDI1, IER5L, IFI16, IFI6, IFIT3, IFIT5, IGDCC4, IGF2R, IGFBP3, IGFBP4, IGFBP6, IGFBP7, IGFN1, IKBKE, IL13RA1, IL1R1, IL20RA, IL21R, IL32, IL4R, ILDR2, INHBA, INHBB, INHBE, INO80C, INPP4B, INPP5K, INSIG1, INSIG2, INTS6, IQANK1, IRAK1, IRAK3, IRF2BP2, IRS1, IRX3, ISCU, ISG15, ISLR, ITGA1, ITGA11, ITGA4, ITGA6, ITGAV, ITGB1BP2, ITGB2, ITGB5, ITGBL1, ITPK1, ITPR3, JAG2, JAZF1, JDP2, JHY, JMJD4, JPH1, JPH2, JUN, JUND, KANK1, KANK4, KAZALD1, KAZN, KBTBD11, KCNB1, KCNC4, KCND3, KCNE4, KCNJ15, KCNJ2, KCNJ6, KCNK6, KCTD11, KCTD12, KCTD20, KCTD7, KDELR2, KDELR3, KDM6B, KIAA1217, KIAA1549, KIAA1671, KIF13A, KIF16B, KIF1A, KIFC3, KIRREL1, KLC1, KLF13, KLF2, KLF3, KLF4, KLF5, KLF6, KLF7, KLF9, KLHL21, KLHL30, KLHL31, KLHL5, KPRP, KREMEN2, KRT80, L3HYPDH, L3MBTL3, LACC1, LACTB, LAMA1, LAMA2, LAMB2, LAMB3, LAMC1, LAMC2, LAMTOR3, LANCL2, LARP6, LATS2, LAYN, LCNL1, LDB3, LDLR, LDLRAD4, LEPR, LEPROT, LGALS3, LGALSL, LGR4, LHFPL2, LIMCH1, LIMK2, LIMS1, LIMS2, LIPA, LITAF, LMCD1, LMO3, LMO7, LMOD3, LONRF1, LOX, LPAR1, LPAR4, LPAR6, LRFN4, LRP1, LRP10, LRP12, LRP8, LRRC2, LRRC39, LRRC4, LRRC8B, LRRC8D, LRRFIP2, LRRN4CL, LSM1, LSS, LTAP1, LTBP2, LTBR, LUM, LURAP1L, LY96, LYSMD3, LYST, LZTS1, LZTS2, MAB21L3, MACROD1, MAF, MAFA, MAFF, MAFG, MAFK, MAGED2, MAGI1, MAMDC2, MAMSTR, MAP1A, MAP3K20, MAP3K7CL, MAP3K8, MAP4, MAPK6, MAPRE3, MARCHF1, MARCHF4, MARVELD1, MATN3, MBNL2, MBP, MCAM, MCC, MCF2L, MDFIC, ME1, ME3, MEF2A, MEF2C, MEF2D, MEGF6, MEIS3, METRNL, MEX3B, MFAP5, MFGE8, MFSD1, MFSD2A, MGAT1, MGAT4B, MGLL, MGST2, MICALL1, MICOS10-NBL1, MLKL, MMAB, MMP11, MMP14, MMP15, MMP19, MMP2, MMP7, MNT, MOCOS, MORC2, MOSPD1, MOSPD2, MPC2, MPP3, MPRIP, MRAS, MRC2, MRGPRF, MRLN, MROH7, MSC, MSMO1, MSTN, MSX2, MTHFR, MTURN, MVD, MVK, MXRA5, MXRA8, MYADM, MYBPC2, MYBPH, MYCL, MYF5, MYF6, MYH1, MYH13, MYH3, MYH7B, MYL1, MYL11, MYL12A, MYL4, MYL9, MYMK, MYO1C, MYO1E, MYOCD, MYOF, MYOG, MYOM1, MYOM3, MYOZ1, MYPN, NACC2, NAGLU, NALCN, NANOS3, NAP1L1, NAT14, NAV3, NCAM1, NCK1, NCKAP1, NCR3LG1, NCS1, NDEL1, NDP, NDST1, NEB, NECAB3, NECTIN4, NEDD4, NEDD9, NEIL1, NES, NEXN, NFASC, NFAT5, NFATC1, NFATC4, NFIX, NGEF, NHSL3, NIBAN1, NID2, NINJ2, NIPAL2, NLRC5, NLRX1, NMI, NMRK2, NNT, NOG, NOL4L, NPAS2, NPAS3, NPC1, NPC2, NPNT, NPR2, NQO1, NR4A1, NRCAM, NRG1, NRP2, NRXN2, NRXN3, NSDHL, NTM, NTN4, NTNG2, NTRK3, NUAK1, NUCB2, NUPR1, OAF, OBSCN, OBSL1, OGFRL1, OLFML2A, OLFML3, OPTN, ORAI3, OSGIN1, OSGIN2, OST4, OSTC, OSTM1, OTUD1, P2RX5, P3H4, P4HA1, P4HA3, P4HB, P4HTM, PACS2, PACSIN1, PALLD, PALM, PALM2AKAP2, PALMD, PALS2, PANK3, PAPPA, PAPPA2, PAPSS2, PAQR7, PARD3B, PARP12, PARP3, PARP9, PARVA, PAWR, PAX8, PBLD, PBXIP1, PCDH9, PCDHB14, PCDHGA6, PCED1B, PCSK9, PCYT2, PDCD4, PDE2A, PDE4A, PDE4DIP, PDGFA, PDGFB, PDK2, PDLIM1, PDLIM2, PDLIM5, PDPN, PDZRN3, PEA15, PF4, PGGHG, PGM5, PHACTR2, PHETA2, PHF11, PHF23, PHKB, PHLDA2, PHLDB1, PHLDB2, PHTF1, PIEZO1, PIEZO2, PIK3C2B, PIR, PITPNM3, PITX2, PITX3, PJA2, PKIG, PKN3, PLA2R1, PLAC9, PLCE1, PLD6, PLEKHA2, PLEKHF1, PLEKHG5, PLEKHM2, PLEKHM3, PLEKHO1, PLK2, PLPP3, PLXDC2, PLXND1, PMEPA1, PMP22, PNMA6A, PODN, PODNL1, PODXL, PON2, POPDC3, PORCN, POSTN, POU3F2, PPARA, PPIC, PPM1K, PPP1R13L, PPP1R15A, PPP1R3B, PPP1R3C, PPP2R2C, PRDX5, PRELP, PREPL, PRICKLE1, PRICKLE2, PRKAB2, PRKAG2, PRKAR1B, PRKG1, PROS1, PRR33, PRRX2, PRSS23, PRXL2C, PSAP, PSMA3, PTGDS, PTGES, PTGES3L, PTGFRN, PTH1R, PTK2B, PTP4A3, PTPN21, PTPRB, PTPRF, PTPRG, PTPRM, PTPRR, PTX3, PWWP2B, PXDC1, PYCR1, PYGO1, QKI, RAB11FIP2, RAB11FIP5, RAB15, RAB18, RAB29, RAB2A, RAB31, RAB3IL1, RAB6A, RAB7A, RABGEF1, RAD23B, RAET1E, RALA, RAMP1, RAPH1, RAPSN, RARG, RASAL2, RASD2, RASSF2, RBM24, RBM3, RBMS1, RBMS3, RCAN1, RCOR3, RECK, REEP1, REEP5, REPIN1, RETREG1, REV3L, RFTN2, RGCC, RGS3, RHOA, RHOB, RHOBTB1, RHOQ, RIMOC1, RIN2, RIOK3, RIPOR1, RIPOR2, RND3, RNF11, RNF115, RNF146, RNF217, RNH1, RNPEPL1, RORA, RRAGC, RRAGD, RREB1, RSPH4A, RTN4, RTN4R, RUFY3, RUNX1T1, RUSC2, RYR3, S100A11, SAA1, SACK1G, SACK1H, SAMD4A, SAMD9, SAMD9L, SARS1, SASH1, SAT1, SATB1, SBDS, SC5D, SCAF11, SCARB2, SCD, SCG2, SCMH1, SCN1B, SCP2, SCRN2, SEC13, SEC14L1, SEC23B, SEC24D, SEC31A, SEL1L3, SEMA3B, SEMA3C, SEPTIN4, SERINC1, SERINC5, SERPINB6, SERPINH1, SERTAD2, SETD1B, SFRP4, SFXN3, SGCA, SGCD, SGMS2, SGTB, SH2D4A, SH3BGRL, SH3BP2, SH3D19, SH3KBP1, SH3PXD2A, SHANK2, SHF, SHISA2, SHISA4, SHISA9, SHISAL1, SHROOM3, SIM1, SIPA1L1, SIRPA, SKIL, SLC11A2, SLC12A8, SLC16A5, SLC16A7, SLC17A5, SLC17A9, SLC19A2, SLC1A4, SLC1A5, SLC20A2, SLC22A15, SLC22A23, SLC25A23, SLC25A45, SLC26A11, SLC2A12, SLC2A3, SLC2A5, SLC33A2, SLC35C1, SLC35F5, SLC38A1, SLC38A5, SLC38A7, SLC39A13, SLC39A14, SLC39A4, SLC3A2, SLC46A3, SLC4A4, SLC67A1, SLC6A6, SLC6A9, SLC7A1, SLC7A11, SLC7A5, SLC7A6, SLC7A8, SLFN5, SLITRK4, SLX9, SMAD2, SMAD6, SMAD7, SMAD9, SMARCA2, SMCO4, SMIM43, SMIM5, SMPX, SMYD1, SNTA1, SNTB1, SNX17, SNX18, SNX21, SNX9, SOHLH2, SORBS2, SORCS2, SORT1, SOX4, SP100, SP110, SPACA6, SPARC, SPART, SPATA20, SPATA9, SPECC1, SPHK1, SPON2, SPPL2A, SPRYD7, SPTBN5, SQLE, SQOR, SQSTM1, SRC, SREBF1, SREBF2, SRGAP1, SRL, SRPK3, SRSF8, SSC5D, SSPN, ST6GALNAC5, ST8SIA2, STAM, STARD4, STAT1, STAT2, STAT6, STC2, STEAP3, STEAP4, STING1, STK10, STK38, STK38L, STON1, STRA6, STRN3, STX2, STX3, STXBP5, STYXL2, SULF1, SULT1A1, SVEP1, SVIL, SWAP70, SYNC, SYNE1, SYNGR1, SYNGR2, SYNPO2, SYNPO2L, SYPL2, SYT1, SYT6, TAF13, TAFA5, TAGLN, TAMALIN, TBC1D12, TBC1D2, TBKBP1, TBX15, TCEA3, TCEAL1, TCEAL3, TCEAL4, TCEAL9, TCF4, TCTA, TDRD7, TDRD9, TEAD3, TENT5A, TGFB3, TGFBI, TGFBR1, TGFBRAP1, TGM2, THBS1, THBS2, THRB, THUMPD2, TIAM2, TICAM1, TIMP2, TINAGL1, TLE5, TLK1, TLR4, TMBIM1, TMC6, TMC7, TMCO4, TMED5, TMEM109, TMEM117, TMEM119, TMEM141, TMEM150A, TMEM165, TMEM167A, TMEM169, TMEM178A, TMEM192, TMEM219, TMEM233, TMEM263, TMEM45A, TMEM64, TMEM87B, TMOD1, TNFAIP2, TNFAIP3, TNFRSF14, TNFRSF25, TNFSF9, TNK2, TNNC1, TNNC2, TNNI1, TNNI2, TNNT1, TNNT3, TNRC6B, TNS1, TNS3, TOB1, TOB2, TOM1, TOM1L2, TOX, TP53BP1, TP53I11, TP53INP2, TPD52L1, TPM1, TPRG1, TPST2, TRAF3IP2, TRAK1, TRAK2, TRAM1, TRANK1, TRIB3, TRIM38, TRIM54, TRIM72, TRIP6, TRPV2, TSC22D2, TSKU, TSPAN10, TSPAN11, TSPAN18, TSPAN2, TSPAN4, TSPO, TTC28, TTC9, TTLL7, TTN, TTYH2, TUBA1A, TUBA8, TUBB6, TULP4, TWIST1, TXLNB, TXNDC11, TXNRD1, TXNRD2, TYRO3, UAP1L1, UBASH3B, UBC, UBE2E1, UBE2E2, UBE2J1, UBE2Q2, UBL3, UBL4A, UCK2, UGP2, ULK4, UNC45B, UNC93B1, UPP1, UPRT, USE1, USF3, USP18, USP25, UTRN, VAC14, VASH2, VCAN, VDR, VEGFB, VGLL2, VGLL3, VGLL4, VLDLR, VMA22, VSIR, VSTM2L, VSTM4, WARS1, WASHC2A, WDR5, WDR81, WIPI1, WNT5A, WNT5B, WSB1, WSB2, WWC1, XBP1, XIAP, XIRP1, XIRP2, XPOT, XRCC4, YIF1A, YIPF5, YME1L1, YPEL2, YPEL3, ZBED1, ZBTB1, ZBTB24, ZBTB4, ZBTB47, ZBTB7A, ZBTB7B, ZC3H12C, ZCCHC8, ZDHHC2, ZEB2, ZFAND5, ZFHX3, ZFP36L1, ZHX2, ZHX3, ZMYND11, ZNF106, ZNF219, ZNF281, ZNF395, ZNF469, ZNF525, ZNF536, ZNF558, ZNF578, ZNF579, ZNF618, ZNF639, ZNF652, ZNF704, ZNF827, ZNFX1, ZNRF1, ZPR1
Column: jci-134-163648-s102.xlsx-Down_with_NAMPN-SYMBOL

Genes (160): ABCF1, ACTR1A, APEH, ARGLU1, ARHGAP35, ATP5MJ, ATP6V0E2, ATXN7L3B, BCLAF1, C6orf52, CABIN1, CABLES2, CACTIN, CCAR1, CCDC66, CCDC82, CCNL1, CCT8, CDC25B, CDK8, CDPF1, CFAP36, CHD7, CLK1, CMTM8, CMTR2, CNOT11, CNOT7, COL18A1, CTDSPL2, DAZAP1, DDX11, DDX18, DDX55, DHX30, DMXL2, DRG1, EBLN2, EIF4A1, ELOVL5, EMC8, ETV4, FKBP5, GAPDH, GATM, GLMN, GPATCH8, GPD1L, GPRASP1, HARS1, HNRNPR, IFNAR2, ILRUN, ITGA10, ITGA7, KANSL3, KNTC1, LSM6, LSP1, LUC7L2, MAP3K5, MED6, MGMT, MNAT1, MRPL57, MT1M, MTBP, MYO19, NAA16, NCBP1, NCOA1, NEMP1, NFIB, NGFR, NUDT6, NUP58, NUSAP1, ORC4, OSGEPL1, OTUD6B, PANK2, PARP1, PARP6, PBRM1, PCM1, PCYOX1L, PDE7A, PGK1, PHF3, PIK3C3, PILRB, PNISR, POLA1, POLD1, PQBP1, PRELID3B, PRKACA, PRKDC, PROSER3, PRPF38A, PRPF38B, PRPF40A, PTBP2, PTCD3, PTPN18, R3HCC1, R3HCC1L, RAB40C, RAD21, RBM41, RBM6, REEP3, RMND1, RPLP1, RPS26, RSRC2, SEMA4F, SESTD1, SETD5, SFSWAP, SLC12A2, SNW1, SPRY4, SRFBP1, SRRM1, SRSF3, STRADB, SUN1, TADA2A, TAF15, TAF7, TBC1D16, TCF12, TCF25, TNFSF13B, TPP2, TRIM24, TRMT10A, TSEN54, TTC14, TUBGCP3, TYW2, U2SURP, UBE3C, UQCC3, USP10, UTP18, VDAC3, WASHC1, WDFY2, WRN, XRN2, ZKSCAN2, ZNF14, ZNF195, ZNF26, ZNF274, ZNF562, ZNF721, ZNF791
Column: jci-134-163648-s105.xlsx-Fig1_I-NAM_only; jci-134-163648-s105.xlsx-Fig1_I-Unnamed_2

Paper: PMC11645154 (part 3 of 4)
